Gene lists read by software from the paper's tables and supplementary files (Rummagene). Names were converted to human gene symbols, whatever the organism studied; row order is not kept.

Genes (70): PTHLH, TMEM47, TMEM216, MFSD2B, SSPN, BOC, AP4B1, SLC39A8, MSMP, CD163L1, MYLK3, KAT14, SLC35G2, SCN9A, APOBEC3C, HBB, HBA1, CHADL, RASL11B, AVIL, CAV1, ABCA9, DNAAF4, POLR1G, C21orf91, ZSWIM3, STK26, PAQR3, CR1, GPR176, NPR2, CYP2F1, ATAD5, PROX2, KRABD4, APOD, INCENP, FLACC1, ZNF501, ODAD1, RPP38, HELQ, ZNF66, CCSAP, GUCY1B1, HIKESHI, ZNF544, ITGB3, ZNF763, VANGL1, ZNF366, OLFML2A, C12orf42, F13A1, CDRT4, DCHS1, KITLG, FOXD2, VILL, STEAP4, RWDD2B, GLI3, SOST, CFAP119, PAMR1, HBA2, PRICKLE1, SHISA2, AIF1, ZNF764
Column: 5717913.f3.xlsx-Sheet1-Unnamed_1
Caption: Supplementary Table 3. The lists of genes identified as downregulated in reperfused samples  Click here for additional data file

Genes (128): DNAJB1, FLT1, PPP1R3C, TNFRSF10D, JUN, P2RY8, GPR20, SOCS3, GADD45G, MAL, CDKN1A, SNAI1, PIK3R3, NDRG1, H2AC6, NTN5, ZFP36, RAB11FIP1, CFAP96, PELI1, NR1D1, C11orf96, H2BC5, PIM3, ELF5, ZNF664, HES1, ZNF165, SLC2A1, MFSD2A, ATF3, JUNB, HSPA5, ZC3H12A, NECTIN4, ANKRD37, EGR1, CPN2, RAB30, APOLD1, JUND, PLAUR, PLAT, JMJD6, IER2, PDLIM3, PIM1, KLF6, RPL36A, HSPA1A, ITIH3, TFPI, MXD1, ADAMTS4, FOS, P4HA1, CCDC32, F2RL3, HSD11B2, DEFB1, FGA, RRAD, SLC2A3, BHLHE40, H4C14, HOXB3, FOSL1, EPHA8, TMPRSS2, PPP1R15A, LRRC32, TAMALIN, FA2H, TRIB1, HES6, DDIT3, AKAP12, CRISPLD2, TRAF3IP2, PROSER2, HSPA6, FAM53B, ARID3A, CD83, GADD45B, BTG2, GDF15, ADM, CASZ1, IQCN, ITPKC, HOOK2, PET117, PPP2R5A, HOXA9, FDFT1, NRARP, KLF2, RIPK4, DDIT4, CYP4F2, INSIG1, ITPRIP, CCR7, EIF2AK3, CKS2, DNAJC12, BNIP1, MKNK2, S100A9, SDS, PCK1, PDK3, LEAP2, AKAIN1, RND1, LDLR, SLC25A25, NEDD9, LRRC37A2, IGFBP1, GATA2, HSPA1B, IL1R2, PEAK3, SLC19A2, FAM110D, S100A8
Column: 5717913.f2.xlsx-Sheet1-Gene_information
Caption: Supplementary Table 2. The lists of genes identified as upregulated in reperfused samples  Click here for additional data file

Genes (127): IQCN, PLAT, NDRG1, CFAP96, AKAP12, ARID3A, RND1, JUN, IL1R2, MKNK2, NTN5, MAL, PPP1R15A, LRRC32, CYP4F2, SLC19A2, HES1, ADM, FLT1, FA2H, NECTIN4, DNAJB1, HSD11B2, ELF5, RAB30, CPN2, FOSL1, PLAUR, SLC2A3, ITPRIP, DDIT4, JUNB, GATA2, HES6, S100A9, SDS, AKAIN1, TRAF3IP2, JMJD6, FDFT1, CCDC32, RRAD, ZNF664, TAMALIN, GADD45G, NAA60, KLF6, ANKRD37, GADD45B, CKS2, DEFB1, ADAMTS4, LRRC37A2, LEAP2, ITIH3, F2RL3, NEDD9, PROSER2, CRISPLD2, TFPI, ZFP36, FAM53B, INSIG1, RPL36A, PCK1, GDF15, H2BC5, PDK3, PIK3R3, SOCS3, EPHA8, JUND, FGA, PDLIM3, IER2, H2AC6, DNAJC12, MXD1, BHLHE40, HSPA1B, APOLD1, P2RY8, NRARP, HOXA9, ZNF165, HOXB3, CD83, S100A8, P4HA1, CASZ1, C11orf96, SLC25A25, KLF2, PET117, CCR7, MFSD2A, HSPA1A, PIM1, PELI1, FOS, SLC2A1, PIM3, CDKN1A, TMPRSS2, TNFRSF10D, BNIP1, HSPA6, DDIT3, TRIB1, NR1D1, IGFBP1, LDLR, RAB11FIP1, FAM110D, EGR1, ITPKC, SNAI1, PPP2R5A, ATF3, HOOK2, RIPK4, BTG2, PPP1R3C, PEAK3, EIF2AK3, HSPA5, ZC3H12A
Column: 5717913.f2.xlsx-Sheet1-Unnamed_1
Caption: Supplementary Table 2. The lists of genes identified as upregulated in reperfused samples  Click here for additional data file

Paper: PMC6116402
